Source: Rummagene, which extracts columns of genes from supplementary tables. Genes are given as human symbols even where the study used another organism, and not in the table's order.

Genes (6): HLA-B, TTC28, GXYLT1, DGKZ, HLA-DRB1, HLA-C
Column: v319.xml-Table_1-Unnamed_10

Paper: PMC10528115
